Paper: PMC8509654
Source: Rummagene, which extracts columns of genes from supplementary tables. Genes are given as human symbols even where the study used another organism, and not in the table's order.

Column: ijms-22-10819.nxml--Gene
Genes (13): FIGLA, AMH, PGRMC1, INHA, FSHR, FMR1, AMHR2, FOXL2, NOBOX, SOHLH1, BMP15, GDF9, WT1
